Source: Rummagene, which extracts columns of genes from supplementary tables. Genes are given as human symbols even where the study used another organism, and not in the table's order.

Genes (8): DAZL, DDX4, DPPA3, KIT, NANOG, POU5F1, PRDM1, STRA8
Column: scrt335-S1.doc-1-Unnamed_0
Caption: reactions were performed in a 25-μl volume. Primer sequences are listed in Additional file **1**  Additional file 1: Table S1Real-time PCR primer sequences. Table S2. Real-time PCR in human amniotic epithelial cells (hAECs). Mean normalized expression of genes in hAECs were calculated by 2(-ΔCt). Results are shown as mean and standard deviation of three experiments. 18 s RNA was used as internal control  Click here for file

Paper: PMC3854701
